Paper: PMC4199548
Source: Rummagene, which extracts columns of genes from supplementary tables. Genes are given as human symbols even where the study used another organism, and not in the table's order.

Column: pone.0107664.s003.docx-0-Supporting_Information_Table_S3_4
Caption: of at least one of the control patients (Table 1 and Tables S2 and **S3**)  Proteins identified only in non-diabetic control pancreatic islets. (DOCX)  Click here for additional data file
Genes (20): KRT10, RPS5, GSTP1, CELA2A, H2BC11, ALDOA, COL6A2, CELA3B, PPIA, RPL6, CPE, PGK1, PHGDH, EPHX1, TUBA1B, PNLIPRP2, CHGB, CTRC, EEF2, PEBP1

Column: pone.0107664.s003.docx-1-KRT2
Caption: of at least one of the control patients (Table 1 and Tables S2 and **S3**)  Proteins identified only in non-diabetic control pancreatic islets. (DOCX)  Click here for additional data file
Genes (24): EIF4A2, RACK1, RPN2, SLC25A5, YWHAQ, HSPA1A, MIF, HNRNPR, AMY2B, GLUD1, RPS4X, HADHB, ACO2, HNRNPD, CALM1, CLPS, FKBP11, COPA, HSPE1, HADH, RPL24, RPS8, LRRC59, RPL7

Column: pone.0107664.s003.docx-2-RPS13
Caption: of at least one of the control patients (Table 1 and Tables S2 and **S3**)  Proteins identified only in non-diabetic control pancreatic islets. (DOCX)  Click here for additional data file
Genes (22): CIRBP, RPL18A, LDHA, DNPH1, TUBA4A, RPL3, SRSF3, ATP1A1, EEF1B2, RAP1B, CBR1, MACROH2A1, ARF4, ALDH18A1, DECR1, SCG2, GNMT, MOGS, HADHA, VGF, COPG1, INS

Column: pone.0107664.s003.docx-3-SRSF8
Caption: of at least one of the control patients (Table 1 and Tables S2 and **S3**)  Proteins identified only in non-diabetic control pancreatic islets. (DOCX)  Click here for additional data file
Genes (16): DLD, MT-CO2, CKAP4, GSN, COL18A1, ALDH6A1, PRDX3, ATP5F1C, MATR3, ETFA, VARS1, ACO1, TPD52, CCT4, VDAC1, CST3

Column: pone.0107664.s002.docx-0-Supporting_Information_Table_S2_4
Caption: in the islets of at least one of the control patients (Table 1 and **Tables S2**)  Proteins identified in both islets affected by fulminant type 1 diabetes and in non-diabetic control pancreatic islets. (DOCX)  Click here for additional data file
Genes (20): ALB, HSPA5, ATP5F1B, P4HB, CEL, CPA1, RRBP1, KRT18, GATM, ACTB, LMNA, KRT8, GCG, AMY2A, COL6A3, HSP90B1, CPB1, KRT1, VIM, PNLIP

Column: pone.0107664.s002.docx-1-ANXA4
Genes (24): HNRNPA2B1, EEF1A1, CPA2, ANXA5, CELA3A, SCGN, ALDH1A1, ENO1, PRSS1, TUBB4B, PDIA2, PKM, HNRNPK, PDIA3, HSP90AA1, ATP5F1A, ANXA6, CTRB2, CHGA, HBB, HSPD1, MYH9, YWHAE, H4C1

Column: pone.0107664.s002.docx-2-VCP
Genes (23): CLU, TTR, RPL13, MDH2, TKT, PRDX2, PRSS2, CANX, HBA1, PCSK1N, ABAT, PDIA6, KRT9, YWHAZ, RPS9, HSPA8, RPS3, COL6A1, TPI1, CLTC, PRDX4, ANXA2, H2BC11

Column: pone.0107664.s002.docx-3-ACTN4
Genes (24): IDH2, TPM3, ACLY, HSPA9, RPS10, ARF3, COL1A1, RPN1, RPSA, ACAT1, STT3A, HSPB1, HYOU1, H2AC4, GP2, PPIB, HNRNPC, SEC22B, RPLP0, LDHB, RPL4, REG1A, UBA1, TUBB

Column: pone.0107664.s002.docx-4-SST
Genes (24): RPS18, HSP90AB1, PFN1, RPS2, GSTA1, RPS28, CTRL, HNRNPA3, HNRNPA1, GDI2, GOT2, LMNB2, PRDX5, AKR1A1, PHB2, TUFM, PRDX6, SND1, RAB1A, CALR, RPS6, HDLBP, RPS19, EEF1G

Column: pone.0107664.s002.docx-5-GPI
Genes (23): KRT19, RPS15A, RPL31, DDOST, UBB, MYL6, H3C1, RPLP2, HNRNPU, CNDP2, COL1A2, PHB1, SERPINB1, SFPQ, RPL11, HSPG2, SPTAN1, RPS7, RPS3A, TAGLN2, NUCLEOLIN, RPL7A, ERP27

Column: pone.0107664.s002.docx-6-CCT3
Genes (9): ANXA1, EEF1D, XRCC5, ACADVL, ARHGDIA, PGM1, DHX9, RPL22, CAND1
